Source: Rummagene, which extracts columns of genes from supplementary tables. Genes are given as human symbols even where the study used another organism, and not in the table's order.

Genes (15): ASXL1, CALR, CBL, DNMT3A, EZH2, IKZF1, JAK2, MPL, RUNX1, SF3B1, SRSF2, TET2, TP53, U2AF1, ZRSR2
Column: cells-12-00946.nxml--PV

Genes (13): ASXL1, CALR, CBL, DNMT3A, EZH2, IKZF1, MPL, RUNX1, SF3B1, SRSF2, TET2, U2AF1, ZRSR2
Column: cells-12-00946.nxml--ET

Genes (14): ASXL1, CALR, CBL, DNMT3A, EZH2, IKZF1, MPL, RUNX1, SF3B1, SRSF2, TET2, TP53, U2AF1, ZRSR2
Column: cells-12-00946.nxml--PMF

Paper: PMC10047531
